Paper: PMC8593132
Gene lists read by software from the paper's tables and supplementary files (Rummagene). Names were converted to human gene symbols, whatever the organism studied; row order is not kept.

Column: 41523_2021_350_MOESM2_ESM.xlsx-Sheet1-Unnamed_1
Caption: by MRN in DDR and the interaction with several DNA repair proteins in multiple pathways**1**  Supplementary Data 1
Genes (19): RPA1, BRCA1, ATM, RAD50, RAD51, CHEK1, RPA2, POLB, RECQL, ATR, MRE11, RECQL5, APEX1, BRCA2, RECQL4, CHEK2, PARP1, ERCC1, BLM
